Paper: PMC13502696
Source: Rummagene, which extracts columns of genes from supplementary tables. Genes are given as human symbols even where the study used another organism, and not in the table's order.

Column: pone.0355466.s009.pdf-0-Fractions_of_P7
Genes (10): F2 F3 F8 F11 F5 F12 F7 F10 ATP5PF F9
